Gene lists read by software from the paper's tables and supplementary files (Rummagene). Names were converted to human gene symbols, whatever the organism studied; row order is not kept.

Genes (9): BDNF, CCL2, CCL3, CCL4, CXCL10, GAPDH, GFAP, HPRT1, IL6
Column: v1.xml-Table_2-Genes

Paper: PMC4130787
